Paper: PMC3669391
Source: Rummagene, which extracts columns of genes from supplementary tables. Genes are given as human symbols even where the study used another organism, and not in the table's order.

Column: pone.0064705.s002.pdf-2-Unnamed_0
Caption: of blastocysts at the moderate levels of RG108 (200 µM) (P<0.05, Table S1 in **File S2**)  Table S1. The effects of RG108 on development of porcine SCNT embryos in vitro. Effects of addition of three levels of RG108 (100 µM, 200 µM and 400 µM) in culture media upon SCNT on the developmental capacity (proportion of two-cell embryos, proportion of blastocysts and average total cells of blastocysts) were compared. Table S2. The effects of scriptaid on development of porcine SCNT embryos in vitro. Effects of addition of two levels of scriptaid (100 nM and 500 nM) in culture media upon SCNT on the developmental capacity (proportion of two-cell embryos, proportion of blastocysts and average total cells of blastocysts) were compared. Table S3. Primers for Real-Time RT-PCR or Embryo Sexing. Primers for fifteen genes concerned were listed.(PDF)  Click here for additional data file
Genes (7): ACTB, BAX, BCL2, IGF2, KDM5C, MBD3, SRY
